Paper: PMC12627346
Gene lists read by software from the paper's tables and supplementary files (Rummagene). Names were converted to human gene symbols, whatever the organism studied; row order is not kept.

Column: mmc2.xlsx-Table_S4-Table_S4_List_of_genes_upregulated_in_AKT_FOXO1_signaling_pathway
Genes (39): AKT1, ATF4, ATG7, BAX, BCL2L11, CCN2, CDKN1A, CDKN1C, CDKN2A, CDKN2C, CEBPB, CXCL2, DDB1, DEPP1, DLL4, EDN1, G6PC3, GABARAPL1, GADD45A, GADD45B, GADD45GIP1, GPX1, IRS2, KLF2, KRT10, MAFF, MAP1LC3B, PDK4, PLK1, PLK2, PLK3, PRDX2, PRDX4, PRDX5, PRDX6, SOD1, SPRY2, TGFB1, VEGFA

Column: mmc2.xlsx-Table_S4-Unnamed_1
Genes (38): AKT1, ATF4, ATG7, BAX, BCL2L11, CCN2, CDKN1A, CDKN1C, CDKN2A, CDKN2C, CXCL2, DDB1, DEPP1, DLL4, EDN1, G6PC3, GABARAPL1, GADD45A, GADD45B, GADD45GIP1, GPX1, IRS2, KLF2, KRT10, MAFF, MAP1LC3B, PDK4, PLK1, PLK2, PLK3, PRDX2, PRDX4, PRDX5, PRDX6, SOD1, SPRY2, TGFB1, VEGFA
